Paper: PMC9529130
Gene lists read by software from the paper's tables and supplementary files (Rummagene). Names were converted to human gene symbols, whatever the organism studied; row order is not kept.

Column: pone.0275160.s001.xlsx-Sheet1-Unnamed_1
Caption: primer design. All primers were designed using Primer-BLAST (https://www.ncbi.nlm.nih.gov/tools/primer-blast/) and are listed in the **S1 Table**  Primers, optimal template concentration and annealing condition.(XLSX)  Click here for additional data file
Genes (32): MKNK1, GSTM2, PDGFA, HIF1A, SOD3, PRKAA1, LDHA, TGFB1, CAMKK2, PRKAA2, BMP1, PRKAG2, VIM, LITAF, DES, PRKAG1, PRKAB1, MYOD1, PFKFB4, SOD2, PRKAG3, SOD1, PRKAB2, ANXA2, MMP14, IGF1, MSTN, PDGFRA, NUAK1, STK11, MYF5, LDHB
